Paper: PMC3831757 (part 2 of 2)
Source: Rummagene, which extracts columns of genes from supplementary tables. Genes are given as human symbols even where the study used another organism, and not in the table's order.

Column: 1755-8794-6-50-S3.xlsx-K4me3_ASH-Closest_gene
Genes (690): ABCC4, ABHD13, ABHD17B, ABHD3, ABI2, ABLIM2, ABRACL, ABTB1, ACAP2, ACLY, ADAM19, ADAM9, ADCK5, AGTPBP1, AK4, AKAP10, AKAP8, ALDH18A1, AMD1, AMOTL1, ANAPC7, ANKFY1, ANKRD6, ANP32A, ANP32E, ANTXR2, AP1G1, AP1S3, APBB2, APP, ARF3, ARHGEF18, ARID1A, ARID4B, ARK2N, ARL16, ARL5A, ARL6IP4, ARMH4, ARPC1B, ARPC5L, ATAD2B, ATOSA, ATP6V0A2, ATXN2, B3GAT2, B3GNT5, BAG1, BAG3, BAG5, BAZ1A, BCS1L, BIN1, BIVM, BLMH, BLTP3A, BMAL2, BMPR2, BOLL, BRAP, BRD10, BRPF1, BRWD1, BTBD1, BTG2, BTG3, BYSL, BZW1, C21orf91, C2CD2L, C3orf80, CAMTA2, CAPRIN1, CARMIL1, CBX1, CCAR1, CCDC127, CCDC57, CCDC93, CCNE2, CCNF, CCNG2, CCNJ, CD247, CD47, CD59, CD9, CDC14B, CDC25A, CDC42BPA, CDC42EP2, CDC42EP3, CDCA4, CDK13, CDK17, CDK19, CDK9, CDKN2A, CDKN2C, CEP78, CEP85L, CERS6, CHCHD6, CHD1, CHMP1A, CHMP6, CHSY3, CIAO3, CIAPIN1, CIBAR1, CLASP2, CLIP1, CLK3, CLN6, CLSTN1, CNNM2, CNOT3, COLGALT2, COMTD1, COP1, COPS3, CORO7-PAM16, CPD, CPEB2, CPLX1, CREBRF, CRLS1, CSGALNACT2, CSNK1G1, CTNNA1, CTNNAL1, CTNNB1, CUL1, CUL4A, CYBRD1, CYSTM1, CYTH1, D2HGDH, DAPK1, DDHD2, DEPDC1B, DGCR6L, DGKE, DHX30, DLG1, DNAAF8, DNAJC3, DOCK10, DOLK, DONSON, DPAGT1, DSTN, DTD1, DTNBP1, DYM, DYNC2I1, DYNLT1, DYNLT2B, DYRK1B, DYRK2, EARS2, EBNA1BP2, EDEM1, EFCAB14, EIF4A3, ELF2, ELMO1, ELOA, ELOVL5, ELOVL6, ELOVL7, EMC8, EMSY, ENOX1, ENTPD6, EP400, EPB41L2, EPN2, ERAP1, ERBIN, ERMP1, EWSR1, EXTL3, EZH2, FAAP100, FABP5, FAM167A, FAM219B, FAM3C, FAM76A, FAM89A, FANK1, FBXL20, FBXO32, FBXO9, FBXW7, FGFBP3, FGFR2, FH, FLYWCH1, FMNL2, FNBP1, FNDC3B, FRYL, FUBP3, FYTTD1, FZD3, GABARAPL2, GABBR1, GABPB1, GALNT7, GCH1, GCNT4, GEMIN4, GJB2, GLCE, GLIPR2, GLRX3, GLYR1, GMPS, GNB2, GNPTG, GOLGA8B, GOLM1, GORASP2, GOT2, GPAA1, GPI, GPR107, GPR135, GRB2, GRK2, GRM8, GSKIP, GTPBP1, GUCY1B1, GYG1, HACD2, HACE1, HASPIN, HCFC2, HDAC2, HDIP1, HEBP2, HECTD1, HELZ, HERC3, HERC4, HEXB, HMBOX1, HMGXB4, HMOX2, HNRNPLL, HOMER1, HOOK3, HPS6, IAH1, ICA1L, IDH2, IDH3A, IDNK, IFNAR2, IL15RA, IMPACT, ING2, INPP5E, INTS8, IP6K1, IQCE, ITGA3, ITSN2, JAK2, JMJD1C, JMJD4, JMY, KANSL1, KCTD10, KCTD5, KDELR2, KDM4C, KDM5B, KDSR, KIAA0825, KIF23, KIF3A, KLC2, KLHDC4, KLHL11, KLHL25, KMT2D, KSR1, LATS2, LCORL, LDLRAP1, LIN9, LITAF, LMNB1, LMTK2, LONP1, LONRF1, LRCH3, LRP10, LRRC14, LRRC8B, LRRC8C, LSM1, LSM7, LTBP1, LZTFL1, MACIR, MACROH2A2, MAD1L1, MAFF, MAN1A1, MAN2A1, MAP3K1, MAP3K4, MAP3K7, MAP3K9, MAP4, MAPKAPK5, MAPRE2, MAST4, MBP, MBTD1, MCF2L2, MCUR1, MED10, MED25, MED26, METTL21A, METTL26, METTL9, MFF, MGAT5, MIB1, MIER3, MKRN1, MLEC, MMD, MMP15, MOV10, MPZL1, MRM2, MRPS2, MSANTD2, MSL1, MTA2, MTERF4, MTHFD1L, MTMR3, MTRR, MYCBP2, MYH10, MYLIP, MYO1B, MYO5A, NAA16, NAGPA, NAPB, NBPF1, NCOA3, NCOR2, NDFIP1, NEIL1, NKX3-1, NLN, NME6, NOL9, NOP56, NOTCH2, NR3C2, NRG2, NRSN2, NUDT1, NUP85, NUTF2, OAZ1, ODF2, OSBPL6, OTUB1, P2RY1, PAIP1, PAN3, PANK2, PASK, PCDH9, PCMTD1, PDE3B, PDE4DIP, PDE5A, PDE6D, PDE7A, PDK1, PDLIM2, PDS5A, PDSS1, PDXDC1, PELP1, PFKFB3, PFN2, PGAP1, PGD, PGPEP1, PGS1, PHETA1, PHF13, PHLDA3, PHTF1, PIAS1, PIM1, PIP4K2A, PITPNC1, PITPNM1, PLEKHG1, PLEKHG3, PLEKHJ1, PLXNA2, PM20D2, POC1B, POFUT4, POLR2B, POM121, PPA1, PPP1R7, PPP2R5B, PPP2R5E, PPP4R3A, PRKAB2, PROSER1, PRR3, PRTG, PRXL2A, PSIP1, PSMD11, PSTPIP2, PTDSS2, PTPN11, PTPN12, PTPN18, PTPN4, PTPN9, PTPRM, PWWP2A, PYCARD, RAB23, RAB3IP, RAB6A, RAB7A, RAD54L2, RAI1, RALA, RARA, RASAL2, RASSF2, RB1CC1, RBBP6, RBMS1, RC3H1, RCN1, RDX, RELL2, REPS1, REV3L, REXO4, RGMB, RHBDD3, RHOT2, RIC1, RIMKLB, RIN3, RIOX1, RIPOR1, RNASEH2B, RNASET2, RNF10, RNF2, RNF8, RPL18A, RPL6, RPS6KB1, RRAGD, RREB1, RRP1, RSBN1L, RTN3, RUFY2, RUNDC1, SAFB2, SAMD15, SANBR, SAP30L, SBNO1, SCAMP1, SDF2L1, SEC24D, SEC61A2, SEMA4B, SEPTIN11, SESN2, SETD2, SFI1, SFPQ, SFT2D2, SFXN1, SGTB, SLAIN2, SLC12A2, SLC16A14, SLC25A29, SLC2A13, SLC35B1, SLC35D1, SLC35G1, SLC37A1, SLC38A10, SLC39A10, SLC41A1, SLC43A1, SLC4A11, SLC6A9, SLC7A1, SLMAP, SLX9, SMAD1, SMC3, SMG1, SMO, SNAPC4, SNRNP48, SNRNP70, SNX18, SNX3, SOCS1, SOCS3, SOX4, SPACA9, SPAG6, SPATA2, SPECC1, SPG7, SPRED1, SPRED2, SQSTM1, SRGAP1, SRM, SRP68, SRSF10, ST3GAL6, ST6GAL1, ST6GALNAC2, STAU2, STK10, STK17B, STK25, STT3B, STX11, STXBP6, SUCLG2, SURF4, SUSD2, SUV39H2, SYDE2, SYNJ1, SYNJ2, SYS1, TAF4B, TALDO1, TANC1, TAOK3, TASOR2, TBC1D1, TBC1D12, TBC1D30, TBC1D4, TBC1D9, TBK1, TBL3, TCF12, TCP11L1, TDRD7, TECPR2, TEPSIN, TES, TET1, TGIF2, TIMM13, TIPARP, TKT, TLE1, TMCC3, TMED8, TMEM11, TMEM131L, TMEM165, TMEM170A, TMEM181, TMEM184B, TMEM203, TMEM229B, TMEM243, TMEM87B, TMSB10, TNFRSF10A, TNFRSF1B, TNFRSF21, TP53I11, TP53INP2, TPI1, TPRA1, TRAM1, TRAPPC14, TRAPPC9, TREX1, TRIM24, TRIM33, TRMT44, TRRAP, TSC2, TTBK2, TTC21A, TTC39B, TUBB2A, TUT4, TYMS, U2AF2, UACA, UBASH3B, UBE2E1, UBE2G1, UBE2L3, UBE2N, UBE3A, UBL5, UBXN7, UCKL1, UHMK1, ULK2, UQCR11, USP33, UXS1, VAMP2, VANGL1, VARS1, VASH1, VCF1, VOPP1, VPS13A, VPS13D, VPS4A, VSIG10, VTI1B, WASHC2C, WDR45B, WDR47, WDR48, WIPF1, XXYLT1, YLPM1, YWHAB, YWHAG, ZBTB10, ZC3H3, ZC3H7B, ZC3HAV1L, ZDHHC14, ZFP30, ZFP64, ZFYVE9, ZNF101, ZNF263, ZNF324, ZNF343, ZNF382, ZNF394, ZNF496, ZNF511, ZNF555, ZNF584, ZNF623, ZNF668, ZNF696, ZNF778, ZNF789, ZNF792, ZNF800, ZNF821, ZNF827, ZNF862, ZYX

Column: 1755-8794-6-50-S2.docx-1-2
Caption: for the different number of reads in the samples, which gave a set of **2**  Additional file 2 Figure S1Comparison of ChIP-seq signals with ChIP-qPCR represents the good correlation between qPCR and ChIP-seq signal. Figure S2. Comparison of the ChIP-seq signal over the peak regions between disease and control for the histone modifications. Figure S3. The number of genes that contain histone modification peaks both in ASH and in control, only in ASH and only in control. Figure S4. Different biological processes identified using the genes associated with histone modifications in ASH. Figure S5. Different biological processes identified using the genes associated with histone modifications in control. Figure S6. Histone modification pattern for the genes associated with alcoholic liver disease and ASH. Figure S7. Fraction of peaks with USF1 motif ranked on peak height, with comparison to peaks called with MACS for the same dataset. Figure S8. Correlation between ASH and control signals for USF1 for peaks close to TSS. Table S1. Sanger sequencing results of SNPs identified at USF1 peaks and alleles identified for Genomic DNA and ChIP DNA of USF1. Allele frequencies obtained from dbSNP129 and AA, AB and BB indicate the frequencies calculated by using Hardy-Weinberg equation. Table S2. GWAS catalogue dbSNPs identified using ChIP-seq data of histone modifications in control. Table S3. GWAS catalogue dbSNPs identified using ChIP-seq data of histone modifications in ASH. Table S4. Novel SNPs identified using ChIP-seq data of histone modifications in control. Table S5. Novel SNPs identified using ChIP-seq data of histone modifications in ASH. Table S6. Primers used for USF1 qPCR validations, mRNA primers for USF1 and histone modifications  Click here for file
Genes (30): ABCG5, ABCG8, ABHD12, APOA5, APOB, C1QTNF6, CELSR2, EFHD1, EHBP1L1, FADS1, FTO, G6PC2, GALNT2, GCKR, GLIS3, HMGCR, HUS1, INS, KCNQ1, MTAP, NDUFAF6, PTPN22, RBMS1, SGSM2, SH2B3, SIK3, SIRPG, TOMM40, WFS1, ZPR1

Column: 1755-8794-6-50-S2.docx-2-2
Genes (57): ABCG8, APOA5, APOB, APOE, BLTP1, CLEC16A, COBLL1, COL13A1, CR1L, CRACR2A, DOCK7, EFCAB11, EFHD1, EHBP1L1, ERBB3, FSTL4, FTO, GALNT2, GCKR, GLIS3, GPLD1, GRIK1, GSDMB, HLA-DQB1, HMG20A, HOXB5, IL2RA, INS, JAZF1, JMJD1C, KCNJ11, KCNK16, MACROD2, MERTK, MLXIPL, MTAP, NAA25, NDUFAF6, NPC1L1, NTAN1, NUBP2, PCIF1, PEPD, PLEC, PLTP, PPARG, RASGRP1, RBMS1, RORA, SH2B3, SIK3, SLC46A3, SORCS2, ST6GAL1, WWOX, ZNF512, ZPR1

Column: 1755-8794-6-50-S2.docx-3-Gene_ID
Genes (51): ACOT1, AGAP1, ARSD, AZGP1, BET1L, BLVRB, C2orf72, CYP4A11, CYP4F11, DCBLD1, DHRS4L2, DNMT3A, DVL1, ELF3, FCMR, GNA11, GNAQ, GNG7, HEATR4, HLA-C, HNF4A, HYAL1, HYAL3, KBTBD11, KCNK1, KIAA1671, LETM1, MED9, MRFAP1L2, MXRA8, MYO1D, MYOM2, NAXD, NDRG4, NEIL2, OTUD1, PIGR, PIN4, PIP4P2, PKNOX1, PNPLA2, RASD1, RPTOR, SCGB1C1, SP100, SPTBN4, TANGO6, TBC1D16, TPCN2, ZNF423, ZNF586

Column: 1755-8794-6-50-S2.docx-3-Gene_name
Genes (51): ACOT1, AGAP1, ARSD, AZGP1, BET1L, BLVRB, C2orf72, CYP4A11, CYP4F11, DCBLD1, DHRS4L2, DNMT3A, DVL1, ELF3, FCMR, GNA11, GNAQ, HEATR4, HLA-C, HNF4A, HYAL1, HYAL3, KBTBD11, KCNK1, KIAA1671, LETM1, MED9, MXRA8, MYO1D, MYOM2, NATD1, NAXD, NDRG4, NEIL2, ORM1, ORM2, OTUD1, PIGR, PIN4, PIP4P2, PKNOX1, PNPLA2, RASD1, SCGB1C1, SP100, SPTBN4, TANGO6, TBC1D16, TPCN2, ZNF423, ZNF586

Column: 1755-8794-6-50-S2.docx-4-Gene_ID
Genes (43): AARD, ADAMTS16, CAMTA1, CATSPERZ, CCAR1, CCND3, COL4A3, COL4A4, DISP3, EXD3, FBN2, FHOD3, GBX2, GIGYF1, GNB2, HCN4, HNRNPD, HOXD10, HOXD9, KCNK4, KDM2B, MAP3K9, MDGA1, MRC2, NRCAM, NSG1, PANK2, PRDX5, PSMD11, PTK2, RIMS2, RUFY2, S1PR5, SLC20A1, SLC35D1, SLC4A11, STUM, TGIF1, TMEFF2, TMEM87B, TTC39B, VIPR2, ZC3H3

Column: 1755-8794-6-50-S2.docx-4-Gene_name
Genes (42): AARD, ADAMTS16, ANKRD18B, CAMTA1, CATSPERZ, CCAR1, CCND3, COL4A3, COL4A4, DISP3, EXD3, FBN2, FHOD3, GBX2, GIGYF1, GNB2, HCN4, HNRNPD, HOXD10, HOXD9, KCNK4, KDM2B, MAP3K9, MDGA1, MRC2, NRCAM, PANK2, PRDX5, PSMD11, PTK2, RIMS2, RUFY2, S1PR5, SLC20A1, SLC35D1, SLC4A11, STUM, TMEFF2, TMEM87B, TTC39B, VIPR2, ZC3H3

Column: 1755-8794-6-50-S4.xlsx-Top_all_histone_peaks_Control-Unnamed_0
Caption: We combined the gene lists with differential histone modifications for each sample (Additional file **4**)  Additional file 4List of genes within 2 kb from the histone modification peaks with highest difference between ASH and control. Peaks for all three histone modifications are combined. This is the list we have used for Gene Ontology  Click here for file
Genes (743): ACACB, ACKR3, ACLY, ACOT1, ACSF3, ACSL1, ACSS1, ACTBL2, ACTL8, ACTRT2, ACY3, ADAMTSL3, ADAR, ADGRB1, ADGRG1, ADH7, ADNP2, ADPRHL1, ADRA1A, ADRB2, AFDN, AFF3, AGFG2, AGO2, AGPAT3, AGT, AGTR1, AGXT, AKAP8L, AKR7A3, AKR7L, ALAS1, ALDH1L1, ALG12, ALPI, AMBP, AMDHD1, AMER1, AMT, ANGPT2, ANKLE2, ANKRD10, ANKRD9, ANPEP, AOC3, AP1M1, AP2S1, APBA1, APOA1, APOL1, APPBP2, AQP7, ARHGDIA, ARHGEF16, ARHGEF7, ARL4C, ARRDC4, ARSA, ARSD, ASB1, ASCL1, ASGR2, ASPG, ASPNAT, ASPSCR1, ASXL3, ATMIN, ATP13A1, ATP5ME, AVPI1, AVPR1A, AXIN1, AZGP1, B3GLCT, B3GNT8, BAHD1, BAIAP2, BBC3, BCAT2, BCL2, BEND7, BEX3, BHMT, BICD1, BLOC1S4, BMI1, BOK, BRF1, BTBD3, BTBD6, BUD13, C11orf24, C16orf78, C19orf44, C1orf174, C2CD2, C2orf72, C3, C8B, CACNA1D, CAMK2B, CAPN15, CARS2, CASQ1, CBL, CBS, CDC14B, CDC16, CDC42BPB, CDK16, CDK4, CDK5R1, CDPF1, CDV3, CDYL, CDYL2, CELF5, CENPV, CEP170B, CEP43, CERK, CERS4, CES4A, CFAP184, CFAP74, CGREF1, CHADL, CHCHD5, CHFR, CHRNE, CHST13, CIC, CIPC, CKM, CKS2, CLCNKA, CLDN1, CLDN12, CLDN3, CLN8, CLPTM1L, CLSTN3, CLUH, CNBP, CNTFR, COMMD10, CP, CPLX1, CPN2, CPNE2, CRTC3, CRYL1, CSF1R, CSMD1, CSNK2A2, CUEDC2, CUL4A, CX3CL1, CXXC1, CXorf38, CYBC1, CYCS, CYP4A11, CYP4A22, CYP4F2, CYP4F3, CYP51A1, CZIB, DBP, DCAF13, DCDC2C, DCTD, DCTN6, DCXR, DDTL, DDX3X, DDX5, DENND1A, DENND1C, DENND4A, DGAT1, DGCR2, DHCR24, DIP2A, DIP2C, DISP2, DLGAP2, DLL4, DNMT3A, DOCK3, DOK7, DPYSL4, DUS3L, DUSP16, DVL1, DYNLT2, E2F6, EBF3, ECH1, ECHS1, EIF4G1, EIPR1, ELF3, EMC1, EMID1, EMILIN3, EML6, ENPP6, EOLA1, EPAS1, EPB41L2, EPB41L4B, EPM2AIP1, ERBB2, ERF, ERICH1, ESPNL, ESRP2, ESYT1, ETNK2, ETNPPL, EXOC3L4, EXOSC2, F10, F12, F2, FAM120B, FAM163B, FAM20C, FBP2, FBXL14, FBXL5, FBXO34, FBXO48, FCMR, FERMT2, FETUB, FGFR3, FGFR4, FGFRL1, FKBP8, FLCN, FNDC4, FOSB, FOXA1, FOXK1, FRMD1, FTCD, FZD10, G3BP1, GADD45A, GADD45G, GAK, GALNT15, GALNT17, GALNT18, GAPT, GAS1, GAS6, GCDH, GCLC, GDA, GDPD4, GET1, GGH, GHITM, GLS2, GLYCTK, GNA12, GNAS, GNAT1, GNB1, GPER1, GPR137B, GPR27, GPR65, GPR88, GPRASP3, GPRC5B, GPS1, GPT2, GRTP1, GSDMD, GSE1, GTF2IRD1, GTPBP3, GUCA2A, GYG2, GZMB, HABP4, HAGH, HASPIN, HDAC7, HERPUD2, HLA-C, HMGCS1, HNF4A, HPCAL1, HS6ST1, HSD3B7, HSP90AB1, HSPA4, HSPA5, HSPD1, HSPE1, HSPH1, HTRA3, HYAL3, ICAM3, ICE2, ICMT, IFITM2, IFITM3, IGFBP1, IGFBP2, IGFBP4, IL17D, IL1R2, IL6R, INHBB, INHBE, INPP5A, INSIG1, INSRR, INSYN2A, INTS6, IQSEC1, IRF6, IRS1, IRX1, IRX4, ISOC1, ISYNA1, IZUMO1R, JPH3, JUND, KBTBD11, KCNE1, KCNIP2, KCNK1, KCNN2, KCNQ1, KCTD14, KCTD2, KCTD21, KDM4B, KDM5C, KDM6A, KEAP1, KIF1B, KLF13, KLF15, KLRC4, KMT5A, KNDC1, KNG1, KSR2, LAMA5, LAS1L, LBP, LDHD, LDLR, LDLRAD4, LGALSL, LGI3, LGR4, LOC124900286, LOC124900467, LONRF3, LPCAT1, LRATD1, LRFN4, LRP5, LRRC3, LRRC4, LSM7, LSR, LTB4R2, LTBP3, MAB21L2, MAF, MAFK, MAGI2, MAOB, MAP1LC3A, MAP2K7, MAPKAPK2, MAPT, MASP2, MATK, MATN2, MBP, MCF2L, MCHR1, MCOLN1, MED13L, MED14, METRN, MFHAS1, MKI67, MLX, MLXIPL, MMAB, MMEL1, MN1, MOAP1, MPC1, MPPED1, MPRIP, MRGBP, MRGPRF, MRPS30, MRPS31, MSANTD1, MSH3, MSMO1, MT1E, MTG2, MUC2, MXI1, MYEOV, MYMK, MYOC, MYOZ3, MYT1, NAGS, NAP1L4, NAPRT, NCOA6, NCOR2, NDUFB9, NDUFC2, NEK4, NEK6, NELFA, NEU4, NEUROD6, NF1, NFIB, NFIC, NFIX, NFKB2, NFKBIA, NHEJ1, NHLRC1, NINJ1, NINL, NISCH, NKX6-2, NOD2, NOL3, NOTCH1, NPR2, NR1I2, NR2C2, NSD3, NUDC, OAF, OGA, OGT, OR4N2, OSBPL11, OTOF, OTOS, OTUB2, OTUD4, PACSIN3, PAK4, PAQR9, PARD3, PARD6G, PARVA, PC, PCDHA2, PCMTD2, PCP4, PCSK9, PCYT2, PDHB, PDZRN3, PER1, PER2, PEX10, PGAM2, PHGDH, PHYHD1, PIGZ, PIK3R1, PKN1, PKNOX1, PLA2G12B, PLA2G6, PLEK2, PLPPR2, PMVK, PODXL, POLB, POLR2C, PON1, POR, PPP1R3B, PPP1R3F, PPP2R1B, PPP2R5C, PPP6R2, PREX1, PRKAR1B, PROX1, PROZ, PSMA7, PSMC2, PSMD14, PTBP1, PTCH1, PTDSS1, PTGR3, PTH1R, PTMS, PTOV1, PTPN3, PTPRF, PTPRS, PTPRU, PUDP, QDPR, QKI, QPRT, QTGAL, R3HDM2, RAB18, RAB33B, RAB40B, RAB40C, RAD23A, RANBP10, RAP1B, RASA3, RASD1, RASGEF1C, RASL10A, RBBP8NL, RBCK1, RBM3, RBP4, RCAN1, RELT, RETREG1, REV1, RGS11, RGS12, RHOB, RHOD, RNF125, RNF187, RNF32, RNF34, ROPN1B, RPL37A, RPL5, RPL7L1, RPS3A, RPS5, RRBP1, RRP1, RTL8A, RTN4R, RTP5, RXRA, SACK1H, SAFB, SAXO5, SBK2, SC5D, SCARB2, SELENON, SELENOO, SEMA4G, SERF2, SERPINA4, SERPINC1, SETD5, SEZ6, SF1, SFT2D3, SHISA7, SHMT2, SIK2, SIRT5, SLC10A1, SLC12A7, SLC17A9, SLC19A1, SLC22A1, SLC23A2, SLC25A18, SLC25A32, SLC25A34, SLC25A42, SLC27A2, SLC27A5, SLC2A9, SLC30A10, SLC33A2, SLC35E1, SLC38A10, SLC45A3, SLC5A3, SLC5A9, SLC6A1, SLC6A12, SLC6A19, SLC6A3, SLC7A10, SLC7A9, SLCO2B1, SMC1A, SNAPC2, SNED1, SNORC, SNX9, SOCS6, SORL1, SOX1, SPIN1, SPRY2, SPTBN2, SPTBN4, SREBF2, SS18L1, SSR2, SSTR1, ST3GAL4, STK32C, STK38L, STMN4, STXBP2, SULT1A2, SULT2A1, SUSD6, SYK, TAC4, TARBP1, TAS1R3, TAT, TBC1D16, TBL1X, TCAF1, TCIM, TEAD1, TEF, TENT4A, TFDP1, TFG, TG, TGFBRAP1, THAP4, THOP1, THRSP, THSD4, TIE1, TIMP3, TIPE1, TM4SF5, TMED1, TMEM106A, TMEM120A, TMEM154, TMEM171, TMEM176A, TMEM248, TMT1B, TNFAIP2, TNIP1, TNP1, TNRC6B, TNS1, TNS3, TOB1, TP53INP1, TPI1, TPO, TPPP, TPRN, TPSD1, TPST1, TRAF3, TRAPPC2, TRIM25, TRIM65, TRPM4, TSFM, TSKU, TTC3, TTYH1, TXLNG, TXNRD2, UACA, UBE2D4, UBE2E1, UCK1, UQCR11, UROC1, USP12, USP19, USP42, UTF1, VKORC1, VPS37A, VTN, WDR13, WDR4, WDR45B, WNT11, WWP1, XRCC5, ZBTB10, ZBTB46, ZC3H10, ZCCHC14, ZDHHC18, ZFP36, ZFP36L2, ZFX, ZMIZ2, ZMYND11, ZNF142, ZNF180, ZNF236, ZNF322, ZNF331, ZNF383, ZNF385C, ZNF395, ZNF557, ZNF583, ZNF586, ZNF605, ZNF689, ZNF787, ZNF790, ZNF835, ZSCAN22, ZSWIM9

Column: 1755-8794-6-50-S4.xlsx-Top_all_histone_peaks__ASH-ENSEMBL_gene_ID
Genes (843): ABCC4, ABHD17B, ABHD3, ABI2, ABLIM2, ABRACL, ABTB1, ACAP2, ACTG1, ACTR2, ADAM10, ADAMTS16, ADAMTS7, ADCK5, ADCY5, ADGRB1, ADISSP, ADORA2B, AFF4, AFTPH, AHRR, AK4, AK5, AKAP8, ALDH18A1, ALDH3A2, ALK, AMD1, AMN, ANKDD1A, ANKHD1, ANKMY1, ANP32A, ANP32B, ANP32E, AP1G1, APBB2, APP, ARCN1, ARF6, ARFGEF1, ARHGAP20, ARHGAP25, ARID1A, ARID4A, ARID4B, ARIH1, ARK2N, ARL16, ARL2, ARL6IP4, ARMH4, ARPC1B, ARPC5L, ARVCF, ASAP2, ASCL1, ASPSCR1, ATAD2B, ATE1, ATL3, ATOSA, ATP1A1, ATP6V1F, ATXN2L, AZIN1, B3GNT5, B3GNT6, B4GALNT1, BAG5, BAZ1A, BBC3, BEGAIN, BEND4, BHLHE22, BIN1, BIVM, BLM, BLMH, BLTP3A, BLTP3B, BMAL2, BMP6, BMP8A, BMPR2, BMS1, BOLL, BRD10, BRPF1, BRWD1, BTG1, BTG3, BTNL9, BYSL, BZW1, C1QL3, C2CD2L, CA7, CAB39, CACNA1G, CACNB4, CALCOCO1, CALM1, CALY, CAMK2D, CAMK2N2, CAMK4, CAMTA2, CAPRIN1, CARMIL1, CAST, CATIP, CATSPERZ, CBARP, CBX2, CBX8, CCDC180, CCDC57, CCDC6, CCDC85A, CCDC93, CCNA1, CCNE2, CCNG2, CCNI2, CCNJ, CCNL1, CD47, CD58, CD9, CDC14B, CDC25A, CDC42EP3, CDH22, CDH24, CDK13, CDK17, CDK19, CDK2AP2, CDK9, CDKN2A, CDKN2C, CELF4, CEP85L, CERS6, CGB7, CGGBP1, CHKA, CHL1, CHMP1A, CHMP6, CHST5, CHST8, CHSY3, CILP2, CITED2, CLASP1, CLASP2, CLCN7, CLIC6, CLIP1, CLK3, CLN6, CLSTN1, CMC2, CNNM1, CNOT3, CNR1, COCH, COL16A1, COLGALT2, COMTD1, COP1, CORO7-PAM16, COX4I1, CPEB1, CPNE9, CRABP2, CREB5, CREBRF, CREBZF, CREM, CRHBP, CRHR1, CRTAC1, CSGALNACT2, CTDSP2, CTNNA1, CTNNB1, CUL1, CUL4A, CWF19L1, CYP1A1, CYTH1, D2HGDH, DAZAP2, DDHD2, DDN, DDX21, DEFB134, DENND6A, DGKZ, DIPK1C, DLL1, DNAJC1, DNAL1, DOCK10, DONSON, DPAGT1, DPH1, DPYSL5, DRC5, DSCAML1, DSTN, DTD1, DYNLT1, DYRK1B, DYRK2, E2F2, E2F8, EBF1, EDAR, EDEM1, EFCAB14, EFNB3, EGFLAM, EGLN1, EGR2, EIF3A, EIF4A3, EIF4EBP2, ELAVL1, ELL, ELMO1, ELOVL3, ELOVL5, ELOVL7, EMC8, EN2, ENO1, ENOX1, ENTPD4, EP400, EPB41L2, EPB41L3, EPHA2, EPHB3, EPN2, ERAP1, ERBIN, ERO1A, ESAM, ESYT3, ETNK2, EWSR1, EXTL3, EZH2, FAAP100, FADD, FADS1, FAIM, FAM163A, FAM167A, FAM216A, FAM43A, FANCF, FBN1, FBRSL1, FBXL17, FBXL20, FBXO32, FBXO9, FBXW7, FERMT1, FGF11, FGF18, FGF9, FGFBP3, FHDC1, FLT1, FLYWCH1, FMNL2, FNBP1, FNDC3B, FOXD4, FOXD4L1, FOXE1, FOXJ3, FOXL2, FOXN2, FOXO6, FRMD4B, FRYL, FSTL4, FTH1, FUT4, FUT8, FYTTD1, FZD3, GABBR1, GABPB1, GADD45A, GALNT14, GALNT7, GBX1, GCNT4, GFPT2, GJA3, GJB6, GJC1, GLB1L3, GLCE, GLG1, GLIPR2, GLIS1, GLRX3, GLYR1, GMPS, GNAL, GNPTG, GOLGA1, GP5, GPAA1, GPR107, GPR132, GPR135, GPR63, GRB2, GREB1L, GREM1, GRIN1, GRIN2D, GRM8, GSC, GTPBP1, GUCY2D, GYG1, HACD2, HAP1, HAPLN3, HAS3, HCFC2, HCRTR1, HDAC2, HDIP1, HEBP2, HECTD1, HELZ, HERC3, HERPUD1, HIF1A, HIPK3, HK2, HMBOX1, HMOX2, HNRNPD, HNRNPDL, HNRNPF, HNRNPH1, HNRNPLL, HNRNPR, HOMER1, HOOK3, HOXA9, HOXD1, HOXD9, HPS6, HR, HS3ST3A1, HSPA12A, IAH1, ICA1L, IDE, IDH2, IFNAR2, IFT140, IGF2BP3, IL15RA, IL20RA, IMPACT, ING2, ING5, INPP5E, INSM2, INTS8, INTU, ISL2, ISM2, ITGAV, ITSN2, JMY, KANSL1, KCNA3, KCNC4, KCNG3, KCNH3, KCNJ12, KCNJ5, KCNK12, KCNK4, KCTD5, KDELR2, KDM4C, KDM5B, KDSR, KHDRBS1, KIAA0319L, KIF5B, KIT, KLC2, KLC3, KLF1, KLF13, KLHDC4, KLHL24, KLHL25, KLRG2, KMT2D, KRCC1, KSR1, LAMA3, LANCL2, LBR, LCORL, LDLRAP1, LEF1, LEMD2, LEPROTL1, LHX2, LHX4, LHX5, LIPT2, LITAF, LKAAEAR1, LMTK2, LMX1B, LONRF1, LPL, LRP10, LRP2, LRP8, LRRC8C, LSM7, LTBP1, LUC7L2, LYPD1, MACIR, MACROH2A2, MAD1L1, MAN1A1, MAN2A1, MAP3K1, MAP3K4, MAP3K8, MAP3K9, MAP4K5, MAP6D1, MAP7D1, MAPK14, MAPKAPK5, MAPRE2, MARCHF7, MARK1, MAST4, MATN2, MBNL1, MBP, MCF2L, MCF2L2, MCOLN2, MCTP1, MDGA1, MED12L, MEFV, MEGF11, MESP1, METTL21A, METTL9, MFSD2B, MGAT5, MIB1, MIB2, MIER3, MINAR1, MKRN1, MMD, MORF4L1, MPC1, MPPE1, MPZL1, MRM2, MSANTD2, MT3, MTA2, MTCL3, MTG2, MTHFD1L, MTRR, MYCBP2, MYL12B, MYLIP, N4BP2, NAA16, NAPB, NCKAP1, NCOA3, NCOA7, NCOR1, NCOR2, NDNF, NDRG1, NDRG4, NEURL1, NFIL3, NGFR, NHLH2, NIM1K, NIPAL2, NIPAL4, NKD2, NLN, NME6, NMI, NOG, NOL4, NOL9, NOP56, NOTCH2, NOTUM, NPPC, NPR1, NR3C2, NR4A3, NRARP, NRCAM, NRIP3, NRP2, NSD3, NSG1, NTN1, NTN3, NTRK2, NUDT1, NUP85, NXN, NXPH3, OAZ1, OCA2, OCLN, ODF2, OLIG1, OSR2, OSTM1, OTUB1, OTX1, OXSR1, OXTR, P2RY1, P3H3, PAN3, PARP8, PCF11, PCIF1, PCMTD1, PCNX1, PCOLCE2, PDE3A, PDE4DIP, PDE6D, PDE8B, PDGFA, PDK1, PDS5A, PDXDC1, PEBP4, PFKFB3, PFN2, PGD, PGM3, PGPEP1, PGPEP1L, PGS1, PHF13, PHF3, PHIP, PHLDA3, PHTF1, PHYKPL, PIAS1, PIK3C2B, PIK3R1, PIM1, PIP4K2A, PITPNC1, PITPNM1, PKN2, PLCB2, PLEKHG1, PLEKHG3, PLXNA2, PNRC1, POC1B, POLR2B, POLR2L, POM121, POPDC1, POU3F1, POU6F1, PPA1, PPM1B, PPP1R16B, PPP1R7, PPP2R5E, PPP4C, PPP4R3A, PRCD, PRDM13, PRMT2IP, PRR18, PRR3, PRTG, PSIP1, PSMD11, PTCH1, PTPN11, PTPN9, PWWP2A, PYDC1, QKI, QRICH1, RAB1A, RAB23, RAB2A, RAB3IP, RAB6A, RAB7A, RABAC1, RABGAP1L, RAD23B, RALY, RAMP2, RAP2B, RAPGEFL1, RARA, RASA2, RASAL2, RASD2, RASSF2, RAX, RB1, RBBP6, RC3H1, RCE1, RCN1, RCOR1, RDX, RECQL4, RELT, REPS1, REXO4, RFX8, RGMA, RGMB, RGS10, RHBDL3, RIC1, RIOX1, RIPK1, RNASEH2B, RNASET2, RNF10, RNF138, RNF146, RNF19A, RPL18A, RPL6, RPS6KA2, RRAGD, RREB1, RRM2, RTN3, RTN4, RUFY2, RUFY4, RUNDC1, RUSF1, SANBR, SAP30L, SBF2, SBNO1, SCAF8, SCAMP1, SCAPER, SCGB3A1, SCN4B, SCO1, SDF2L1, SEC11A, SELENOV, SEMA5B, SENP5, SEPTIN11, SEPTIN7, SESN2, SETD2, SFPQ, SFT2D2, SFXN1, SFXN3, SFXN5, SGTB, SH3GL2, SH3GLB1, SHCBP1, SHD, SHISA2, SHISA3, SIX1, SKIL, SLAIN2, SLC16A14, SLC1A2, SLC20A1, SLC22A17, SLC25A29, SLC29A2, SLC2A13, SLC2A6, SLC35D3, SLC35F1, SLC36A4, SLC39A10, SLC43A1, SLC47A1, SLC4A11, SLC52A3, SLC6A4, SLC7A1, SLC9A2, SLCO4A1, SMAD1, SMAP2, SMARCA2, SMARCC1, SMC1B, SMC3, SMG1, SMO, SMPD3, SNAPC4, SNPH, SNRPA1, SNX15, SNX18, SOCS1, SOCS3, SORCS1, SOX21, SP2, SP8, SPAG6, SPECC1, SPG7, SPPL2A, SPRED1, SRGAP1, SRL, SRRM2, SSR1, ST3GAL6, STARD7, STK10, STK17A, STK17B, STK32B, STK35, STMN1, STRIP2, STT3B, STX11, STX1A, SURF4, SUSD2, SUV39H2, SYDE2, SYNJ1, SYS1, TAF4B, TANC1, TAOK3, TBC1D1, TBC1D12, TBC1D30, TBC1D4, TBC1D9, TCP11L1, TECPR2, TENM3, TESC, TET1, TIPARP, TK2, TLE1, TLX1, TLX2, TLX3, TMEM131L, TMEM243, TMEM9B, TMSB10, TPI1, TPK1, TRAF1, TRAPPC12, TRAPPC14, TRPT1, TSC22D2, TSPAN18, TTC21A, TTC39B, TYMS, U2AF2, UBXN4, UBXN7, UPF3A, URI1, UVRAG, UXS1, VAPA, VAPB, VCF1, VGF, VOPP1, VSIG10, WDR11, WDR47, WDR48, WIPF1, WNK1, WRNIP1, YEATS2, YY1, ZIC5
